Paper: PMC12367674
Gene lists read by software from the paper's tables and supplementary files (Rummagene). Names were converted to human gene symbols, whatever the organism studied; row order is not kept.

Column: fimmu-16-1601756.nxml-Table_2-Chemokine
Genes (24): CCL17, CCL18, CCL2, CCL22, CCL27, CCL28, CCL3, CCL4, CCL5, CCL8, CX3CL1, CXCL1, CXCL10, CXCL11, CXCL12, CXCL13, CXCL2, CXCL3, CXCL5, CXCL6, CXCL8, CXCL9, PF4, PPBP

Column: fimmu-16-1601756.nxml-Table_2-Receptor
Genes (8): CCR10, CCR2, CCR4, CCR8, CX3CR1, CXCR2, CXCR3, XCR1
